Gene lists read by software from the paper's tables and supplementary files (Rummagene). Names were converted to human gene symbols, whatever the organism studied; row order is not kept.

Genes (166): AHCTF1, ANLN, ARL6IP1, ASRGL1, ATAT1, BAMBI, BIRC5, BSG, CALHM2, CBX3, CCDC50, CCDC59, CCDC9, CCNB1, CCNB2, CCNE1, CD9, CDC40, CDCA8, CDO1, CEP120, CEP55, CEP57L1, CEP76, CEP85, CHMP1B, CLDN6, CLINT1, CLSPN, CMSS1, CTSB, CTSD, CTSV, CUEDC2, CWC15, CWC25, DDA1, DEK, DEPDC7, DNAJC9, DNMT1, DRAP1, DROSHA, DUS4L, EDF1, EED, EIF1AX, EMILIN2, ENKD1, EPCAM, FAM32A, FEN1, FEZ2, FKBP14, GAD1, GIPC2, GJC1, GMNN, GTF2A1, H1-8, HDAC2, HELLS, HMGB3, HMGXB4, HMMR, HNRNPAB, HNRNPUL2, HSF2, IER5L, IFT88, IMMP1L, INCENP, ING2, ITGA5, JAK1, KANK1, KIAA0586, KIAA1143, KIF2C, KIF7, KIN, LARP6, LARP7, LIG4, LIPG, LYRM4, MAP1LC3C, MARCKS, MARVELD3, MCM10, MED19, MED30, MITD1, MNAT1, MPC1, NCAPD2, NCBP2, NFKB2, NOSIP, NUCKS1, OPTN, ORC1, ORC6, OSBP, PDCD5, PLK1, PLK3, PPP2R2B, PRPF31, PRPF4, PRR13, PRRG4, PSAP, REV1, RIF1, RIPK1, SARNP, SCAF8, SDE2, SEPTIN10, SH3PXD2B, SIRT3, SLC12A3, SLC67A2, SLC6A14, SMAD1, SMC3, SNRNP27, SNRNP70, SNRPA, SNRPB, SNUPN, SPC25, SPCS3, SPDL1, SPICE1, SPINT2, SPRTN, SRP72, SRRT, SSR3, STIL, STIM1, SUGP2, SUN1, SYAP1, TBC1D8, TMEM171, TMEM52, TOMM20, TOP1, TPRKB, TYW3, UBE2C, UPK3A, UQCRFS1, USP15, VPS4B, VRK1, WBP11, XRN2, YTHDC1, ZFAND2A, ZFAND5, ZMAT5, ZNF706
Column: NIHMS1857907-supplement-5.xlsx-Increased-Human_name
Caption: a significant increase in the polysome fraction after oocyte maturation. Among these, 200 transcripts (**Table S4**)

Genes (117): ACSBG2, ACSL1, ACVR1, ADIPOR2, AFTPH, ANLN, ARL8B, ARL9, ATP2A3, ATRX, BICC1, BTRC, CAB39, CAMK2G, CARD19, CBX7, CBX8, CD164, CDK5R2, CDR2L, CERS3, CIITA, CLIP4, CNKSR2, CNPPD1, COMMD7, CREM, CTSC, DAZL, DDX25, DDX6, DND1, DSC3, E2F1, EFNB1, ELOVL1, FAM168B, FAR1, FARP2, FGFR2, FNDC3A, FZD1, GAB2, GDPD5, GK, GPR45, GRIP2, GRPEL2, HLCS, HPS6, IGSF3, IQSEC1, IQSEC2, IRF8, KCNJ5, KIF13B, KIFC3, LDLR, LRP1, LSM4, LURAP1, MAGI1, MICAL3, MIER1, MOB3A, MOB3C, MOV10, NAGA, NANOS1, OTX1, PAPOLA, PBX1, PCNT, PCSK6, PGAM1, PHETA1, PLIN2, PLK3, PRPSAP2, PTP4A3, R3HDM2, RALGPS2, RAPH1, RDH10, RGS3, RNF103, RNF168, RNF38, RRAGC, RTN3, SDF2L1, SENP1, SLC12A9, SMAD7, SMCHD1, SNX16, SOAT1, SOX7, SPTSSA, STARD3, STK38L, SULF1, SYBU, TEX15, THRA, TOB2, TRANK1, TRIM36, UBE2Z, UBE3A, USP40, VCL, WASL, WNK2, ZFAND3, ZFP36L2, ZNF484
Column: NIHMS1857907-supplement-4.xlsx-Vegetally_localized_transcripts-Human_name
Caption: the ER in the oocyte, with 37.75% of them falling into the oocyte-ER/egg-cytosol category (**Table S3**)

Paper: PMC9811979
